Paper: PMC3355086
Source: Rummagene, which extracts columns of genes from supplementary tables. Genes are given as human symbols even where the study used another organism, and not in the table's order.

Column: pgen.1002728.s003.xlsx-Tabelle1-HEY1_upregulated
Caption: of ≥1.3× similar numbers of up- and down-regulated genes were identified (Figure 1A and **Table S1**)  Gene expression array data for HEY1 and HEY2. Regulated genes (≥1.3×) from microarray experiments of HEK293 cells with doxycycline inducible HEY1 (1 µg/ml dox for 48 h) and HEY2 (1 µg/ml dox for 72 h) expression. Genes are sorted according to induced/uninduced ratio.(XLSX)  Click here for additional data file
Genes (245): AAAS, ABHD18, ABHD2, ACTB, ACTR2, AFF4, AGAP4, AGAP5, AGPAT4, AK2, AKIRIN1, AKIRIN2, ALDOA, ALKBH5, ANAPC5, ANKRD10, AP1S1, APH1A, APLP2, ARHGDIA, ASXL2, ATM, ATP5F1D, ATP6V1A, BAG6, BANF1, BBLN, BOD1L1, BRD2, BSG, C6orf136, CA8, CALM3, CANX, CASP2, CCDC124, CCNL1, CDK10, CDK16, CFL1, CFLAR, CHCHD10, CHD4, CLN8, CLPTM1, CLU, CNN3, CNOT3, COPE, COPG2, CRKL, CRTAP, CSNK1A1, CSNK1G2, CST3, CUL4A, CXCR4, CYB5R3, CYBA, DAZAP2, DCAF7, DCUN1D1, DCXR, DDX11, DDX17, DDX3X, DFFA, DHCR7, DIPK1B, DLG1, DNAJC14, DRAP1, EEF1A2, EIF2S3, EIF4A1, EIF4B, EIF5A, EMP2, ENO2, EPHX1, EPOR, EXT1, EYA4, EZR, FASN, FKBP14, FKBP1A, FLNA, FSCN1, FXYD5, G2E3, GAL, GALK1, GALNT16, GAMT, GATD3, GINS4, GJC1, GLUL, GLYR1, GNAL, GNG4, GNL3L, GRB2, GTF3A, HEATR3, HGS, HINT3, HM13, HMGCS1, HNRNPL, HSPB1, IGFBP2, ILF3, INSIG1, ISYNA1, ITPR2, JAG2, LGALS3BP, LIX1L, LLPH, LPGAT1, LRPPRC, LRRC37A, LRRFIP1, LSM11, LSM12, LY6E, MARCKS, MARCKSL1, MAVS, MAZ, MCL1, MCRIP2, MEGF8, METTL16, MFN2, MRPL2, MRPL4, MRPS5, NBPF10, NDRG3, NME4, NUCB1, NUP188, NUP43, NUP58, PARG, PBX2, PCBP2, PDIA4, PDLIM5, PDLIM7, PDP2, PDPN, PFN1, PHACTR2, PIK3C2A, PIP5K1A, PKM, POLDIP3, POLH, POLR2E, POLR2J2, POLR2J3, PPIB, PPM1J, PPM1K, PPP4C, PRDX6, PRKCSH, PRR14, PSPC1, PTBP1, PTPRF, QPRT, RABL6, RAC3, RBM17, RBM5, RHOB, RHOBTB3, RIF1, RUFY2, S100A11, SAFB, SCAMP1, SCAMP4, SCD, SDE2, SELENOI, SELENOM, SETD5, SGPP2, SH3GLB2, SLC7A1, SMARCC1, SNX12, SNX27, SP1, SRRM1, SRSF11, SS18, STBD1, STX16, SUDS3, SUGP2, SYDE2, TAF10, TAF1B, TAGLN2, TFAP2A, TFDP1, TGFB1, THRAP3, TM9SF4, TMEM259, TMPO, TNFRSF10B, TOMM22, TP53BP1, TPM4, TPP1, TRABD, TRAPPC1, TUBB2A, U2AF1, UBE2G2, UBE2M, UBXN4, USP9X, VHL, WDR1, WDR59, WSB1, YIF1B, YWHAE, YWHAZ, ZKSCAN1, ZMAT3, ZNF207, ZNF430, ZNF580, ZNF638, ZNF652

Column: pgen.1002728.s003.xlsx-Tabelle1-HEY1_downregulated
Genes (224): ABCB1, ACSL3, ADAMTS3, AGL, AGPS, AIG1, ALCAM, ALDH1L2, ALG10B, ALMS1, ANGEL2, AP1S2, APOLD1, ARID2, ARL6IP6, ASNS, ATG12, ATP2B1, ATP5PF, BCAT1, BCL11A, BCOR, BLTP3A, BMI1, BMP2, C5orf24, CALCB, CARNMT1, CARS1, CAV1, CCAR1, CCNB1, CCPG1, CDC23, CDKN1B, CDKN2C, CEBPG, CENPF, CEP128, CFAP97, CHD2, CLIC4, COCH, COMMD3, COMMD8, CPEB2, CPNE8, CRIM1, CTH, CUL2, CYP1B1, CYP51A1, DENR, DLX1, DLX2, DNAAF5, DOCK4, E2F8, EEA1, EIF5B, ELF2, EML5, ERBIN, ERP44, FAM107B, FANCI, FMR1, FOXC1, FYN, FZD8, G0S2, G2E3, GAS1, GGNBP2, GRB10, GXYLT1, H2AZ2, HES1, HES5, HEY1, HMMR, HNRNPU, HOXA5, HOXA9, HOXD10, HOXD4, HP1BP3, HSPA13, ID2, IFNAR1, IFRD1, IFT80, INHBC, IRF2BP2, ITCH, ITGAV, JMJD1C, JRKL, JUN, KAT2B, KCTD12, KCTD18, KIAA1143, KIF1B, KIF21A, KLF10, KLF12, LACTB2, LAMA4, LCORL, LSM5, LYPLA1, MALSU1, MEIS2, METAP2, MTCP1, MTHFD1L, MTHFD2, NADK2, NANOS1, NAP1L1, NDUFA5, NFIB, NFKBIA, NHSL1, NR1D2, NR3C1, NT5DC1, ODC1, OGT, OTUD1, PAX6, PHF20, PLAGL1, PLEKHA5, PM20D2, PMAIP1, PRKD3, PRNP, PRSS23, PSD3, PSPH, PTEN, PTMA, PTPN13, PYROXD1, QKI, RADX, RAN, RANBP2, RAPH1, RBM26, RBM41, RDX, RECQL, REV3L, RHOBTB1, RPL37A, RPL38, RSL24D1, RYBP, SAT1, SCD, SELENOP, SEPHS1, SETD2, SKIDA1, SLC12A2, SLC16A14, SLC16A6, SLC38A1, SLC38A2, SLC7A11, SLC8A1, SMARCA2, SMCHD1, SNAI2, SNRPN, SP3, SPAG9, SPIN4, SRSF7, SSB, STC2, SYDE2, SYPL1, TAX1BP1, TBC1D32, TBC1D9, TBL1XR1, TBX3, TCTN2, THAP5, THOC7, TIGD2, TIPARP, TMEM181, TMEM59, TPR, TRIM59, TRMT10A, TSEN15, TSHZ1, TSPAN12, UBE2Q2, UBR1, UFL1, USP34, USP7, VPS13A, WNT5A, XPNPEP1, ZBTB26, ZC3H14, ZDHHC2, ZNF302, ZNF367, ZNF518A, ZNF521, ZNF569, ZNF703, ZNF711, ZNF92, ZZZ3

Column: pgen.1002728.s003.xlsx-Tabelle1-HEY2_upregulated
Genes (780): ABAT, ABCG1, ACAA2, ACP6, ADAM28, ADAMTS17, ADAMTS20, ADAP2, ADCY6, ADGRA2, ADGRD1, AFAP1, AFF4, AGPAT4, AGRN, AHNAK, AIF1L, AKAP12, AKAP13, AKIRIN1, AKT2, AKTIP, ALDH2, ALDH6A1, ALDH7A1, ALDOC, ALKBH2, ALOX5, AMPH, ANAPC16, ANK2, ANK3, ANKRD10, ANKRD17, ANKRD34A, ANKRD6, ANKS1B, ANTXR1, ANXA4, AP1AR, APOBEC3B, APOBEC3C, APOC1, APOE, AQP1, ARFGEF3, ARHGAP26, ARHGAP27, ARID3B, ARL15, ASAP3, ASPHD2, ATF6, ATG13, ATOSA, ATRX, BABAM2, BAP1, BAZ2A, BBX, BCLAF1, BECN1, BICRAL, BID, BIK, BKGD, BLVRA, BMAL1, BMP6, BRCA1, BSPRY, BTG3, C10orf67, C14orf132, C1RL, C2CD2L, C6orf120, CA8, CACNA1G, CACNA2D4, CALCB, CAMK1D, CAMKMT, CANX, CAPZA1, CATSPERB, CBS, CC2D1A, CCDC137, CCDC181, CCDC85A, CCNL2, CD24, CD46, CD59, CDC42EP4, CDK12, CDK2AP1, CDK2AP2, CDK5RAP3, CDKN2B, CDO1, CDR2, CELA2B, CELF1, CENPI, CFAP68, CHPF, CHST7, CILP2, CISD3, CLCF1, CLIP4, CLN6, CLSTN1, CLU, CNOT3, CNOT4, COBL, COBLL1, COG1, COL27A1, COL3A1, COL4A5, COL4A6, COL6A1, COLEC12, COLQ, COMMD10, COPA, COPZ2, CORO2A, COTL1, COX20, CPD, CPS1, CRACR2B, CREB3L2, CREBZF, CREG1, CRTAC1, CRYZL1, CSAD, CST3, CTXN1, CUEDC2, CXCR4, CYBRD1, CYFIP1, CYFIP2, CYP27B1, CYTH1, DALRD3, DAPK3, DARS1, DBN1, DBNDD2, DCAF10, DCAF7, DCXR, DDAH2, DDB2, DEAF1, DENND4A, DEPP1, DHX29, DHX57, DIP2A, DIP2C, DKK1, DLG1, DLG3, DMXL1, DNAAF3, DNAJC18, DNAJC7, DNM1L, DOCK6, DOP1A, DPAGT1, DPY19L4, DUSP3, DYRK3, DZANK1, DZIP1, EDEM3, EEF1A2, EFCAB13, EFNB3, EGFR, EGR1, EIF2AK3, EIF4A2, EIF4EBP2, EIF5, ELL2, ELL3, EMC1, ENDOD1, ENO2, ENPP5, ENTR1, EOMES, EPB41L2, EPB41L5, EPG5, EPHA2, EPS8L1, EPSTI1, ERBB4, ERICH5, ERP44, ETNPPL, EXOC4, EXPH5, F11R, FAM117A, FAM131A, FAM133B, FAM184A, FAM20C, FAM219B, FAN1, FAS, FBLIM1, FBLN5, FBXO41, FBXO45, FBXW11, FGD6, FGF2, FGFR1, FKBP10, FLNA, FNDC3B, FNTB, FOXJ3, FOXO6, FREM2, FRMD5, FSCN1, FTL, FUBP1, FXYD5, FXYD6, FYCO1, GABARAPL1, GABBR1, GAD1, GAK, GALE, GALNT16, GALNT6, GANAB, GART, GCDH, GDAP1, GDAP2, GDF15, GFPT2, GGA1, GIGYF2, GJB2, GLS, GLUL, GOLGA8A, GPAT3, GPBP1L1, GPC6, GPR161, GPR50, GREB1, GRHL1, GRK3, GSDME, GUCY1B1, GYS1, GZF1, HAGH, HDAC5, HDAC9, HELZ, HERC1, HERC5, HHIP, HINT3, HLA-B, HLA-DPA1, HLA-F, HLA-G, HMGCS1, HNRNPA1, HNRNPC, HNRNPD, HNRNPUL1, HOOK2, HOXC10, HS6ST2, HSD17B14, HSP90B1, HSPB8, HTR4, HYAL2, IER5, IFI27L2, IFI44L, IFITM1, IFITM2, IGDCC3, IGF2R, IGFBP5, IKBKB, IL2, IL27RA, INHBB, INPP4B, INSC, IQCF3, IRAG1, IREB2, ISG20L2, ISYNA1, ITGA6, JAK1, JUP, KCNJ11, KCNJ4, KCNS3, KCNT1, KCTD13, KDELR2, KDM4B, KDM5B, KDM6B, KHDC4, KIAA0930, KIF5C, KIFC2, KIT, KLF15, KLHL41, KMT2A, KPTN, KRT6A, KSR1, KYAT3, LAMA1, LAMA5, LAMB1, LEPR, LETMD1, LGALS3, LINGO1, LMTK1, LONP2, LPAR2, LPL, LRATD1, LRP10, LRRC37A2, LRRC7, LSG1, LSM6, LUC7L2, LUC7L3, MAGED2, MAGED4B, MAN2B2, MAP2K2, MAP3K10, MAP3K12, MAP4K3, MAPRE3, MAPT, MARK3, MATK, MBNL1, MBTPS1, MCAM, MCM5, MCOLN3, MDGA1, MDK, MDN1, MED12, MED19, MED23, MEGF9, MEIS1, METRN, MEX3A, MFAP2, MFSD2A, MGAT5, MICB, MLXIP, MMP23B, MORN4, MOV10, MOXD1, MPPED2, MSRA, MSTO1, MSX1, MTCL2, MTMR11, MTUS2, MXRA7, MYEF2, MYH14, MYLIP, MYO1D, N4BP2L2, NAV1, NBPF10, NCBP3, NCDN, NECTIN2, NEK11, NEK9, NELFA, NFATC4, NFRKB, NFYC, NIBAN1, NID1, NIPSNAP1, NKIRAS1, NKX3-1, NLGN1, NOL10, NOMO2, NOMO3, NOTCH3, NPAS2, NPC2, NPDC1, NPTX1, NR2C2, NR2E1, NRARP, NSG1, NSMAF, NUCB1, NUCB2, NUDT16L1, NUP42, NUP62CL, NYNRIN, OCA2, OCLN, OCRL, OGA, OGDH, OGT, OPTN, ORMDL1, OXA1L, OXNAD1, OXTR, P2RX5, P4HB, PABIR3, PAPLN, PATJ, PAX9, PCDH19, PCLO, PCMTD1, PCNX2, PDE1A, PDE4A, PDE4DIP, PDK4, PDP2, PDXDC1, PDZRN3, PELI1, PELO, PEX10, PEX7, PGPEP1, PHACTR1, PHC3, PHLDA2, PHPT1, PIAS1, PIK3CA, PIP5K1A, PITPNB, PKN2, PLAT, PLAUR, PLEKHG3, PLEKHG6, PLEKHH2, PLGLB1, PLGLB2, PNISR, PNPLA3, PNPLA7, POGLUT1, POU5F2, PPARA, PPEF2, PPM1E, PPM1F, PPM1J, PPP1R10, PPP1R15A, PPP1R18, PPRC1, PPT2, PPTC7, PRAC2, PREX1, PRKAR1B, PRKCQ, PRKD2, PRKG1, PRMT1, PRR14, PRRX1, PRSS27, PRUNE1, PRUNE2, PSAP, PSG1, PSMA3, PSPC1, PTOV1, PTPN21, PURG, PYM1, QSOX2, RAB11FIP3, RAB11FIP4, RAB29, RAB3B, RAB3GAP1, RABGAP1L, RABL6, RAD51B, RALGAPA1, RAMP2, RAPGEF1, RASAL2, RASEF, RBL2, RBM41, RBM6, RFX3, RGS17, RHOB, RHOU, RIOX1, RIPPLY2, RMC1, RNF152, RNF166, RNF216, RNF39, RNFT2, ROBO1, ROR1, RORB, RPAIN, RPH3AL, RPL30, RPL37, RPRD1A, RPRM, RPS2, RSPO2, RUBCNL, SAPCD2, SAT1, SCAPER, SCARB1, SCD5, SDC1, SDC2, SDF2L1, SEC61A2, SEMA4G, SERPINF1, SERPINH1, SETD5, SH3BGRL2, SH3GL2, SH3YL1, SIN3A, SIPA1L1, SIPA1L2, SIRT4, SKAP2, SKIC3, SLAIN1, SLC13A3, SLC16A10, SLC16A2, SLC17A5, SLC17A7, SLC1A4, SLC22A25, SLC25A19, SLC25A27, SLC25A29, SLC26A6, SLC27A2, SLC2A13, SLC33A1, SLC35A3, SLC35F1, SLC39A6, SLC4A11, SLC4A2, SLC60A1, SLC6A16, SLC7A6OS, SMARCA1, SMARCC1, SMC4, SMCR8, SMPDL3A, SMTNL2, SNAP91, SNAPC3, SNX22, SNX27, SORL1, SOWAHA, SP1, SPATA13, SPATA18, SPATA20, SPATA2L, SPDYA, SPINK2, SPRED2, SPTLC2, SRD5A1, SRSF7, SSBP2, SSH2, SSTR2, ST6GALNAC4, ST6GALNAC5, STAT3, STMN3, STOML1, STRN4, STS, STX11, STX16, STX3, SUGP1, SULT1A1, SULT1A3, SV2A, SVIL, SYNE2, SYNGR3, SYPL2, SYT1, TAC1, TAS2R10, TAS2R14, TASOR2, TBC1D8B, TCAF1, TCIM, TEAD3, TEK, TEKT2, TENT5C, TERF2IP, TFPI, TGFB1, THBS3, THRSP, THSD4, TIA1, TIMP2, TM7SF2, TMBIM4, TMC6, TMEFF2, TMEM120A, TMEM163, TMEM43, TMEM87B, TMT1A, TNFRSF21, TNFSF13B, TNFSF14, TNFSF9, TNRC6B, TOR1AIP2, TP53INP1, TP53INP2, TPCN1, TPP1, TPPP2, TPST2, TRAFD1, TRAPPC10, TRIM2, TRIM33, TRIM7, TRIP10, TRIP12, TRPC1, TRPC6, TSC22D3, TSEN2, TSPAN11, TTBK2, TTC17, TTC31, TXLNG, TXNIP, UBE2H, UBE2J2, UBE3B, UBE3C, UBXN8, UGGT2, UNK, USF3, USP11, VAMP2, VANGL2, VAT1, VN1R3, VPS13B, VPS13D, VPS45, WAPL, WDR27, WDR45, WDR59, WHRN, WIPF2, WIPF3, WIPI1, WNK1, WNK3, WWC2, WWOX, XKR6, YPEL5, ZBTB22, ZBTB9, ZC2HC1A, ZCCHC12, ZCCHC7, ZEB1, ZFAND3, ZFPM2, ZFYVE1, ZKSCAN1, ZMAT3, ZMYM5, ZNF221, ZNF346, ZNF398, ZNF43, ZNF451, ZNF462, ZNF512B, ZNF555, ZNF568, ZNF574, ZNF581, ZNF638, ZNF71, ZNF77, ZSWIM5, ZSWIM8

Column: pgen.1002728.s003.xlsx-Tabelle1-HEY2_downregulated
Genes (1352): ABLIM1, ACAA2, ACADM, ACBD6, ACSL3, ACVR1, ACVR1C, ACY1, ADAMTS19, ADAMTS3, ADCK2, ADD3, ADGRA3, ADH5, ADK, ADSL, AFAP1L2, AFG3L2, AGA, AGPAT3, AGPS, AGTPBP1, AHI1, AIG1, AIMP2, AK1, AK3, AKAP7, AKR7A2, AKT1, AKT3, ALCAM, ALDH1A3, ALDH3A2, ALDOA, ALG13, ALG8, ALMS1, AMACR, AMOT, AMOTL2, AMY1A, AMZ2, ANAPC10, ANAPC13, ANGEL2, ANGPTL7, ANKH, ANKRD10, ANKRD44, ANKRD50, ANKRD9, ANKS6, ANP32A, ANP32B, ANP32E, ANPEP, ANTKMT, ANTXR2, ANXA11, ANXA6, AP1S2, AP1S3, AP3S1, AP4B1, APEX2, API5, APOL2, APPL1, ARF6, ARHGAP20, ARHGAP28, ARHGAP29, ARHGEF10, ARID2, ARID5B, ARL2BP, ARL4A, ARL6, ARL8B, ARRB2, ASF1A, ASNS, ASPH, ASXL1, ASXL2, ATF3, ATF4, ATG10, ATIC, ATP10D, ATP1B3, ATP5MC3, ATP6V0E1, ATP6V1E2, ATXN1, AUTS2, AZI2, B3GALT6, B3GLCT, B4GALT6, BACH1, BAMBI, BASP1, BAZ1B, BBS4, BCAP29, BCAT1, BCHE, BCL11A, BCL11B, BCL2, BCL2L11, BCL7B, BCLAF1, BCOR, BCR, BEND4, BET1, BEX2, BEX5, BHLHE22, BHLHE40, BIRC6, BLOC1S6, BLTP3A, BMAL2, BMI1, BMP2, BMP2K, BMPR1A, BNIP3, BOLA3, BOP1, BRCC3, BRD7, BRMS1L, BROX, BRWD1, BTBD1, BUB3, C10orf95, C19orf12, C1orf21, C2CD2, C5orf24, C6orf62, C9orf40, CA12, CACNA1D, CACYBP, CALD1, CALM1, CALM2, CAMK4, CAND1, CAPZA2, CARHSP1, CARNMT1, CARS1, CARS2, CAV1, CBFB, CBLB, CBX2, CBX3, CCDC138, CCDC167, CCDC68, CCDC74B, CCDC85B, CCDC92, CCN1, CCNDBP1, CCNE2, CCNYL1, CCPG1, CCT4, CD302, CD320, CD47, CD58, CDC14B, CDC42, CDCA7, CDK13, CDK14, CDK5R1, CDK6, CDKN1B, CDKN2A, CDS1, CDV3, CEBPB, CEBPG, CENPI, CENPV, CENPW, CEP126, CEP15, CERK, CFAP263, CFAP44, CFAP54, CFAP91, CFAP97, CFL2, CGGBP1, CHAMP1, CHCHD7, CHD2, CHIC2, CHM, CHMP4C, CHPT1, CIBAR1, CINP, CISD1, CISD2, CISD3, CITED2, CKAP4, CKMT1B, CLCC1, CLN5, CMPK1, CMTM3, CNKSR2, CNNM3, CNOT6, CNTLN, COA4, COCH, COL13A1, COMMD2, COMMD8, COMMD9, COPRS, COPS6, COQ2, CORO1C, COX15, COX5B, CPEB2, CPS1, CR2, CRACR2A, CREB1, CREM, CRIM1, CRLF3, CRTAP, CRYBG3, CSE1L, CSGALNACT2, CSMD2, CSNK1E, CSRP2, CTBP2, CTSB, CTSC, CTSV, CUL1, CUL2, CXADR, CXXC4, CYB5A, CYB5B, CYRIB, DAG1, DAP, DAP3, DAZAP1, DBF4, DCAF5, DCBLD1, DCK, DCLK1, DCTD, DDHD1, DDI2, DDIT4, DEGS1, DEK, DENND1B, DENND6A, DENR, DEPDC1B, DERA, DESI2, DHRS13, DICER1, DIPK1A, DIPK2A, DIXDC1, DLL3, DLX1, DLX2, DLX6, DMTF1, DNAAF5, DNAH11, DNAH14, DNAJA4, DNAJC9, DNPEP, DOCK4, DPH3, DPH6, DPY19L1, DSEL, DST, DTNA, DTWD1, DUSP14, DUSP22, DUT, DYNC1LI1, E2F3, E2F8, EBAG9, EBF2, EBF3, EBP, EEA1, EEF1AKMT1, EFEMP1, EGLN1, EHMT2, EIF1AX, EIF2AK1, EIF2AK4, EIF2S1, EIF4E3, EIF4EBP1, EIF4G3, EIF4H, EIF5A, ELAVL2, ELF2, ELF4, ELK3, ELOC, ELOVL4, ELOVL6, EMC8, EMG1, EML1, ENAH, ENC1, ENTPD5, ENTR1, EOGT, EPB41L1, EPHA8, EPS15, ERAP1, ERGIC1, ERGIC2, ERLIN1, ESCO1, ETFA, EVC, F8A1, FAABTP, FABP5, FADS1, FAIM, FAM117B, FAM120A, FAM131B, FAM162A, FAM216A, FAM217B, FAM3C, FAM50A, FAM76A, FAM76B, FAM81A, FBXL17, FBXL4, FBXO17, FBXO7, FCHSD2, FGF13, FGFR2, FHL1, FIGNL1, FKBP1A, FKBP7, FLRT2, FLRT3, FMR1, FOLR1, FOXC1, FOXD1, FOXF2, FOXG1, FOXJ2, FOXO1, FOXO3, FOXP1, FRAT2, FUNDC2, FUT4, FXN, FZD1, FZD8, G0S2, GABRD, GABRE, GAL, GALNT11, GALNT7, GAR1, GAS1, GAS2L3, GATA6, GCHFR, GCLM, GCNT2, GCSH, GFOD1, GGH, GKAP1, GLI3, GLIPR1, GLMN, GLRX2, GMFB, GNAI1, GNAQ, GNAS, GNAZ, GNB1L, GNB4, GNG5, GNPDA1, GNPNAT1, GOLIM4, GPAM, GPD2, GPER1, GPM6B, GPR160, GPR180, GPSM2, GPX1, GRB10, GRB14, GRM7, GRPEL2, GRSF1, GSC, GSE1, GSR, GSTO1, GSTP1, GTF2A1, GTF3A, GUF1, GXYLT1, GYG1, GYPA, H3-3B, H6PD, HACD1, HCCS, HDAC4, HDGFL3, HDHD5, HEATR3, HEBP1, HECTD1, HEG1, HES1, HES4, HES5, HEY1, HGH1, HGSNAT, HINT1, HIPK3, HIVEP1, HMGA1, HMGA2, HMGB1, HMGCR, HMGN1, HMMR, HNRNPD, HNRNPDL, HNRNPF, HNRNPR, HNRNPU, HOMER1, HOXA1, HOXA11, HOXA2, HOXA3, HOXA5, HOXA9, HOXB6, HOXB9, HOXC6, HOXD10, HOXD11, HOXD13, HPF1, HS2ST1, HS3ST3A1, HSP90AA1, HSPA1A, HSPA1B, HSPA4, HSPA9, HSPD1, HSPE1, HTRA1, HYI, IARS1, ICE2, ID1, ID2, ID3, IDH1, IDH2, IDI1, IFNAR1, IFT25, IFT38, IGF2BP3, IGFBP7, IL17A, IL17RB, ILKAP, IMPA1, INHBC, INSIG1, INSM1, INTS6L, IRAK1BP1, IRF2, IRF2BP2, IRF2BPL, IRS4, ISCA1, ISL1, ISOC1, ITGB5, ITPRID2, JADE1, JADE3, JAG2, JAKMIP1, JAZF1, JDP2, JMY, JOSD1, JRKL, JUN, KAT2B, KBTBD2, KCMF1, KCNC4, KCNH6, KCNJ8, KCNK1, KCTD12, KCTD15, KCTD18, KCTD20, KDELR3, KDM7A, KEAP1, KIAA0232, KIF1B, KIF21A, KIF2A, KLF10, KLF11, KLF12, KLF3, KLF9, KLHDC2, KLHDC3, KLHL20, KLHL22, KLHL23, KLHL32, KLHL7, KLRB1, KMT2E, KPNA3, KRT10, KRTAP19-1, KRTAP4-7, L3HYPDH, LACTB2, LAGE3, LARP1, LARP1B, LATS2, LCOR, LCORL, LDHA, LDHC, LDLRAD4, LIMCH1, LIMD1, LIN7B, LIN7C, LMNB1, LNPK, LOX, LPGAT1, LPIN1, LPIN2, LRP8, LRRC2, LRRC58, LRRFIP1, LSM4, LTAP1, LUC7L2, LXN, LYPLA1, LZTS1, MACIR, MAF, MAGEH1, MAGI2, MALSU1, MAML3, MANEA, MAP1LC3C, MAP3K2, MAP3K3, MAP3K5, MAPK1, MAPK12, MAPK1IP1L, MAPK8, MAPRE2, MARCKS, MARVELD1, MATR3, MAZ, MBOAT7, MCFD2, MCL1, MCM2, MCMBP, MCPH1, MCRIP2, MCUR1, ME1, ME2, MED28, MEIS2, MET, METTL21A, METTL5, MGST2, MICALL1, MIPOL1, MIS18BP1, MKKS, MKLN1, MKX, MLLT10, MLLT3, MNS1, MOB4, MOBP, MORN2, MPHOSPH6, MPHOSPH8, MPP7, MPRIP, MRPL14, MRPL16, MRPL39, MRPL40, MRPL47, MRPL57, MRPS6, MSANTD3, MSH5, MSL2, MSRB2, MSX2, MTCH2, MTCP1, MTERF3, MTHFD1L, MTHFD2, MTMR12, MXD4, MYCBP2, MYD88, MYLK, MYOM2, NAA30, NABP1, NADK2, NAGPA, NAMPT, NAP1L1, NBEAL2, NCAPH2, NDNF, NDRG2, NDUFA6, NDUFA8, NDUFAF1, NDUFAF6, NEFL, NET1, NETO2, NFIB, NFIC, NFIX, NFKBIA, NFYB, NGLY1, NHS, NHSL1, NIN, NIPSNAP2, NKX2-2, NLN, NME7, NMU, NOCT, NOG, NOS2, NPL, NR1D2, NR2C2, NR2F1, NR2F2, NR3C1, NR4A3, NREP, NRF1, NRG1, NRXN3, NSD2, NSUN6, NT5C2, NT5DC1, NT5DC2, NUAK1, NUB1, NUCKS1, NUDT15, NUDT3, NUDT4, NUP133, NUP37, NUP98, OBSL1, ODC1, OLA1, OLFML1, ORC5, OSBPL11, OSCP1, OSR2, OSTM1, OTULINL, OXCT1, P4HA2, PACSIN1, PAFAH1B1, PAFAH1B2, PAK2, PALMD, PALS1, PAPOLA, PAPSS2, PARD6B, PARP11, PARP16, PARVA, PAX6, PBK, PBX3, PCBD1, PCBP1, PCDH10, PCDH7, PCGF2, PCGF5, PCMT1, PCYT1B, PDCD2, PDCD5, PDHB, PDK1, PDK3, PDS5A, PER3, PEX11A, PFKFB3, PFN2, PGGT1B, PGM1, PGM2, PGRMC2, PHACTR3, PHAF1, PHEX, PHF10, PHF11, PHF19, PHF3, PHGDH, PHKA1, PHLDA3, PHTF1, PHYH, PI4K2B, PIAS2, PIGP, PIGW, PIGX, PIP4P2, PIR, PJA1, PKNOX1, PKNOX2, PLAAT1, PLAC8, PLGLB1, PLIN2, PLPP1, PLPP4, PLPP5, PLPPR4, PLSCR1, PM20D2, PMAIP1, PMCH, PMP22, PNMA1, PNMA6A, POGK, POLD2, POLD3, POLE4, POLH, POLR3G, POLR3H, POU6F1, PPA2, PPIA, PPID, PPM1A, PPM1K, PPP1R12B, PPP1R3E, PPP2R2A, PPP2R3C, PPP2R5A, PPP3R1, PPP4R2, PPP4R4, PRDM13, PRDX4, PRDX5, PRKAR1A, PRKAR2A, PRKD3, PRMT7, PRNP, PRPF39, PRPS2, PRR16, PRRC2B, PRRG4, PSAT1, PSD3, PSIP1, PSMA7, PSMB2, PSMB4, PSMC2, PSMC6, PSMD12, PSMF1, PSPH, PTBP2, PTBP3, PTCH1, PTER, PTGER2, PTGES3, PTGR1, PTGR3, PTP4A1, PTP4A2, PTPMT1, PTPN1, PTPN12, PTPN21, PURA, PUS7, PUS7L, PWWP2A, PXDN, PYCR1, PYCR2, PYGL, QDPR, QKI, QSER1, R3HCC1, R3HDM2, RAB10, RAB26, RAB2A, RAB31, RAB3D, RABGEF1, RAC1, RAD50, RADX, RANBP2, RANBP3L, RANBP9, RAP1GDS1, RAPH1, RASA2, RASSF8, RB1CC1, RBMS1, RBP1, RC3H2, RCAN3, RCC2, RCCD1, RDM1, RDX, RECK, REEP1, REEP3, REEP5, REPIN1, REV1, REV3L, RFESD, RFX7, RGCC, RGMB, RGPD5, RGS3, RHOBTB1, RHOBTB3, RHOT1, RIF1, RIMKLB, RIN2, RIOX2, RMDN1, RNASEH2B, RNF135, RNF138, RNF144B, RNF145, RNF170, RNF182, RNF213, RNF220, RNPS1, ROR1, RORA, RPAP2, RPF2, RPL39L, RPS6KA3, RSPH10B, RUNDC3B, RWDD4, RXRA, RYBP, S100A10, SACS, SALL1, SAMD1, SAMD11, SAMD4A, SAMD5, SANBR, SAR1A, SATB2, SCAF11, SCAND1, SCARA3, SCD, SCIN, SCOC, SDHD, SEC22C, SEC24A, SEC61G, SEH1L, SELENBP1, SELENOS, SEMA6A, SEMA6D, SEPHS1, SERBP1, SERF1A, SERPINB1, SERTAD2, SERTAD4, SET, SETD2, SETD7, SETDB2, SFPQ, SFR1, SFRP1, SFXN4, SGK1, SGSM1, SH3GLB1, SH3RF1, SHB, SHISA2, SHLD2, SIAH1, SIAH2, SIGIRR, SIL1, SIM2, SIRT1, SIRT5, SIX1, SKIDA1, SLC10A3, SLC10A4, SLC11A2, SLC12A2, SLC15A4, SLC16A1, SLC16A14, SLC25A13, SLC25A15, SLC25A24, SLC25A40, SLC27A3, SLC2A1, SLC38A1, SLC38A2, SLC38A4, SLC39A14, SLC39A8, SLC44A1, SLC5A3, SLC6A13, SLC6A15, SLC7A1, SLC7A11, SLC8A1, SLC9D1, SLIT2, SLTM, SMAD2, SMAD5, SMAD6, SMAD7, SMIM14, SMIM19, SMOC1, SMS, SMURF2, SMYD2, SNAI2, SNAP29, SNCA, SNX14, SNX24, SNX5, SNX7, SNX8, SOCS2, SORD, SOX12, SOX3, SP2, SP3, SP8, SPAG5, SPC25, SPDYE1, SPEN, SPG21, SPIN1, SPIN4, SPIRE1, SPO11, SPOCK3, SPPL2A, SPRED1, SPRY2, SPTBN1, SPTSSA, SPTY2D1, SQLE, SRD5A3, SREBF2, SRI, SSH2, SSX2IP, STAMBPL1, STARD7, STC1, STC2, STEAP3, STK33, STK39, STRN3, STUB1, STXBP6, SUB1, SUCLG2, SUCO, SUGP2, SUGT1, SUMF2, SYBU, SYDE2, SYPL1, TADA2A, TAF13, TANC2, TARBP1, TBC1D25, TBC1D5, TBC1D7, TBC1D9B, TBCCD1, TBL1XR1, TBX3, TCAIM, TCEAL3, TEAD4, TENT4A, TET3, TEX261, TEX264, TFRC, TGFBR3, THADA, THAP5, THEM4, THNSL1, THOC7, THRB, TICAM2, TIGD2, TIGD5, TIMM21, TIMP1, TIRAP, TLCD1, TLE1, TLE3, TLE4, TM2D3, TM4SF19, TM9SF3, TMCO1, TMEM106B, TMEM123, TMEM140, TMEM14A, TMEM14B, TMEM14C, TMEM161A, TMEM164, TMEM165, TMEM171, TMEM187, TMEM201, TMEM250, TMEM255A, TMEM263, TMEM42, TMEM45A, TMEM65, TMEM70, TMLHE, TMTC4, TMX4, TNFRSF17, TNPO1, TOP2B, TOR1AIP2, TOX2, TOX3, TPD52L1, TPM1, TPRKB, TPSAB1, TRA2A, TRAF3, TRAM1, TRDMT1, TRERF1, TRIB1, TRIM24, TRIM26, TRIM58, TRIM59, TRIM8, TRIOBP, TRMT2B, TRPM7, TSEN15, TSHZ1, TSHZ3, TSPAN12, TSPAN5, TSPAN7, TSPO, TSPYL1, TST, TTC19, TTC3, TTC39B, TTC7B, TTLL12, TUBG1, TULP4, TUSC1, TXN, TXNDC12, TXNDC17, TYMS, UBE2E1, UBE2E3, UBE2J1, UBE2K, UBE2Q2, UBE2R2, UBE2S, UBE2V2, UBE3D, UBL3, UBL4A, UCHL5, UCK2, UCP2, UFL1, UIMC1, UNC5B, UPF3A, URI1, USP12, USP25, USP28, USP34, USP4, USP46, USP9X, VANGL1, VDAC3, VEGFA, VEGFB, VEZT, VPS26A, VPS54, VSTM4, WDR41, WDR54, WDR5B, WNT3, WNT5A, WWP1, XIAP, XPO6, XPOT, YAE1, YAF2, YARS1, YES1, YIPF5, YTHDC2, YY1AP1, ZBED3, ZBTB1, ZBTB10, ZBTB18, ZBTB25, ZBTB44, ZC3H6, ZC3HAV1L, ZCCHC2, ZDHHC13, ZDHHC2, ZDHHC20, ZFP36L2, ZFX, ZIC2, ZMIZ1, ZNF18, ZNF226, ZNF227, ZNF236, ZNF260, ZNF264, ZNF268, ZNF275, ZNF280B, ZNF283, ZNF287, ZNF292, ZNF304, ZNF320, ZNF367, ZNF383, ZNF395, ZNF410, ZNF441, ZNF45, ZNF468, ZNF480, ZNF503, ZNF514, ZNF518A, ZNF521, ZNF529, ZNF549, ZNF567, ZNF587, ZNF639, ZNF641, ZNF652, ZNF682, ZNF703, ZNF706, ZNF710, ZNF813, ZNF814, ZNF839, ZNF875, ZSWIM7, ZYG11A
